Paper: PMC5557576
Gene lists read by software from the paper's tables and supplementary files (Rummagene). Names were converted to human gene symbols, whatever the organism studied; row order is not kept.

Column: 12014_2017_9166_MOESM1_ESM.xlsx-Sheet1-Unnamed_1
Caption: Table **1**  Additional file 1. Experiments on LC-MS analysis
Genes (19): EGF, TNF, NFKBIA, IL1B, MYC, FGF2, STAT3, CSF2, ESR1, IL4, TGFB1, IFNG, TP53, IL6, OGA, ERBB2, IRF6, AGT, JUN

Column: 12014_2017_9166_MOESM6_ESM.xlsx-Common-Unnamed_2
Caption: SqCC tissues; 443 glycoproteins were present in both subtypes (Fig. 1c, d; Additional file **6**)  Additional file 6. Oncogene regulation in ADC lung tissues
Genes (429): CD74, PTGFRN, LAMA5, TMED9, CERS2, VTN, ICOSLG, CPN2, TPBG, CD47, RNASE6, CD276, DSG2, AMBP, FKBP10, GAA, GLB1, F12, HEXA, ERO1A, CPVL, C9, HSPG2, HLA-DPA1, NPNT, CFB, MCAM, THBS1, CD55, ABI3BP, SORL1, SEMA7A, CEACAM8, MST1, ERGIC2, TMEM245, ORM2, GOLM1, AGT, ICAM2, POSTN, FGB, LAMP2, GPNMB, FAS, THY1, GNS, PROC, FBLN1, FBLN5, NPTN, CTSD, ASPH, LAIR1, SERPINA1, ITGB6, CLU, CDH13, SOD3, HEXB, ANPEP, SLC44A1, DPP4, LGMN, NRP1, HLA-C, CREG1, COLGALT1, SLC6A14, ERAP2, EMC1, PLXNC1, ITGA2, LAMC1, LSAMP, ANGPT1, GUSB, PLOD3, TNC, ITGA1, P4HA1, TMX3, PGLYRP2, LAMA3, MPO, CD82, TPP1, LAMC2, BTN2A1, PCDH1, CD63, ENPP2, ITIH3, CTSV, ITGB1, ADAM10, NTM, TLR8, SERPINC1, NAAA, C4BPB, COL12A1, CD109, EMILIN1, ICAM3, ASPN, HLA-DRB1, POGLUT3, CTSC, LTBP4, HLA-DRB3, CLPTM1, APMAP, HRG, TIMP1, TLR3, CFHR2, BSG, CNTN1, ACE, TSPAN3, NOMO2, SERPING1, CLPTM1L, PECAM1, CP, MME, HYOU1, STT3B, STAB1, PLOD2, GALNS, DSC2, SELENOP, CD68, CEACAM5, HLA-DQA1, VCAN, BST1, PCDHGC3, PLXNB2, ITGA6, PODXL, NCEH1, ADGRE2, OSTM1, PLAUR, THBS2, LAMA2, FBN1, CALCRL, P3H4, PLVAP, CFHR1, FMOD, C6, COL6A5, APCS, CNDP1, ENTPD1, ERLIN2, SERPINA3, LCN2, OGN, IGFBP3, HLA-DRA, SLC15A4, APOM, HLA-B, PDGFRB, RCN3, MPZL1, TCN1, CMA1, P4HA2, BGN, MSR1, ITGB2, AFM, SLC2A1, TF, CD163, ALPL, CPD, AGER, CEACAM1, ITGAX, GPC1, CTSL, SFTPA1, PRELP, PCYOX1, KIT, KNG1, CADM1, FKBP9, CPM, GZMA, MMRN2, IGF2R, ATRN, MRC1, SIAE, CFH, FLT1, CHL1, ACP2, NAPSA, PTPRS, PIGR, DPP7, ATP6AP1, CDH5, TACSTD2, NCLN, TMEM87A, LYVE1, SGCE, ITGAM, GLG1, FGL2, ANO6, HGSNAT, PCDH17, ITGA3, A1BG, LTBP2, CDC50A, DKK2, NPC1, TMED4, DSC3, VASN, PPT1, SHBG, CPB2, NPC2, NUP210, COL1A1, BTN3A2, CILP, PTPRF, GRN, MPZL2, TMTC3, LUM, SERPINA4, CRTAP, C2, LAMB2, PRNP, SYPL1, ATP1B1, ADAM17, HEG1, GBA1, C8A, COL6A3, SIRPB1, GLMP, LAMB1, SLC3A2, SUSD2, ITGA9, PLD3, LAMP1, SEL1L, MXRA8, DSG3, KLKB1, PTGDS, AEBP1, IL6ST, AGRN, F11, ORM1, F2, FETUB, HLA-DQB2, AOC3, PLXND1, STT3A, EFNB1, PSAP, EOGT, ADGRF5, F3, COL6A6, INSR, ENPEP, AZU1, MMP8, PON2, EGFR, LRP1, HLA-F, LIPA, COL3A1, HPX, TFRC, BTD, ICAM1, VWF, APOH, ALCAM, ECE1, HP, JCHAIN, CYBB, RPN1, C4BPA, P2RX4, CD38, MFAP4, CD36, CD177, FAM174A, BCAM, TNXB, OLFML3, SERPINA10, NID2, CSPG4, AZGP1, HSP90B1, FGG, SCARB2, ASAH1, QPCT, COL14A1, MMRN1, CD44, BST2, SERPINA7, ITGAV, SLC44A2, TOR1B, HGFAC, ITIH2, M6PR, SERPINA6, SORT1, ISLR, CACNA2D1, C4A, SUN1, A2M, PLTP, MAN2B2, NCSTN, COLEC12, PTPRC, CFI, LAMP3, TMEM231, CEACAM6, ACP5, MRC2, FAM234A, HLA-DPB1, FBLN2, COL1A2, LRG1, SSR2, PTK7, LGALS3BP, ESAM, PLBD2, GPR107, FCGR1A, BPIFB1, SUN2, ITIH1, CTSA, FN1, UGGT1, COL6A1, ADA2, CD14, ACAN, P3H1, PRG4, CD34, COL6A2, THBD, LILRB5, CD48, C1QA, SIDT2, STIM1, APOD, F13B, AHSG, OLFML1, LAMA4, C8B, FCGRT, LYPD3, PRCP, PLXDC2, TSPAN8, NT5E, TSPAN13, PLBD1, APOB, PLOD1, TM9SF3, LTF, HLA-A, ITIH4, C3, LMF2, CALU, LTBP1, FAP, ITGA5, SERPIND1, CEMIP2, DCN, LY75, CD59, RCN1, EMB, LMAN2, CD7, ELANE, MAN2B1, HMCN1, ABCA8

Column: 12014_2017_Article_9166.nxml--Gene
Caption: Table **1**  Comparison of oncogenes and tumor suppressor genes (TSGs) on lung SqCC and ADC tumorsmRNA, microRNA, and DNA sequencing [12]TP53KRASKEAP1STK11EGFRNF1BRAFSETD2RBM10MGAMETARID1APIK3CASMARCA4RB1CDKN2AU2AF1RIT1NOTCH1PTENHLA-A*NFE2L2MLL2FHITMST1BADRXRNFκBIA
Genes (24): KRAS, TP53, ARID1A, SETD2, BRAF, MET, KEAP1, PIK3CA, CDKN2A, RIT1, RB1, FHIT, PTEN, NOTCH1, U2AF1, BAD, SMARCA4, STK11, NFE2L2, RBM10, NF1, EGFR, MGA, MST1

Column: 12014_2017_9166_MOESM5_ESM.xlsx-AllTSG-Unnamed_2
Caption: Table S2, Additional file 3: Table S3, Additional file 4: Table S4, Additional file **5**  Additional file 5. Oncogene regulation in SqCC lung tissues
Genes (477): ANAPC1, CTNNBIP1, FABP3, VIM, PEBP1, STAT3, CCAR1, PML, RASAL2, CABLES1, EHD3, DMD, PARP1, CUL2, SP100, RTN4IP1, UVRAG, PTPN6, CCNDBP1, CSNK1A1, TGFBI, ZNF185, UHRF2, MEN1, HACD4, MAD1L1, IFI16, SYK, COPS2, FAT1, RNASET2, YAP1, ASS1, CAV1, CD44, PRKCD, SAFB2, NFKB1, PRKAA1, SIRT1, RNF144A, THBS1, RHOA, RASSF5, FBLN1, CDH5, PDCD5, TGFB1, ZHX2, EIF3F, CDKN2A, ST13, HTATIP2, WDR11, TIPE2, PTPN23, JUP, CLU, ARMC10, EBF3, ARHGAP29, BASP1, RAP1A, DAPK1, CCAR2, INPP4B, HOMER2, CHUK, SPARCL1, RPL5, SFN, DICER1, FLNA, PCDH17, PHACTR4, BCL10, DIABLO, ANP32A, DMBT1, AIP, ACY1, TBL2, TRIM3, EEF1A1, RPL11, HINT1, HTRA1, DPP4, NHERF1, SDHA, LLGL1, NCOA5, ALPL, ALOX15, SYNM, PPP1CA, SASH1, ADPRH, CUX1, FBXW7, AHR, CUL1, VEZT, NOTCH2, HDAC1, DUSP22, ALOX15B, SMAD2, FH, ESRP1, IGFBP3, DOK1, H2AX, WDR48, CYGB, DAB2, CXCL12, ITGAV, MYBBP1A, FHIT, CASP8, EPB41L3, DDX3X, SPARC, PYCARD, ITGB1, TIMP3, MST1, PBRM1, GJB2, CNDP2, IRAG1, IGFALS, GABARAP, SYNPO2, CADM1, BMPR2, THY1, EPB41, GPRC5A, GADD45GIP1, TSC2, WIF1, VIL1, PHLDA3, PNN, NOL7, SDHD, SDHB, CD82, SERPINB5, CREBBP, UCHL1, AFAP1L2, RBBP7, SELENBP1, MSH2, NUMB, EPHA2, MAP2K4, KRT19, PTPN12, SLIT2, EEF1E1, PRKAR1A, CTCF, AKR1B1, CYB5A, CUL5, CDH11, CDK6, VHL, AHCYL1, PPP2CB, CST6, PDGFRL, CAPG, ANXA1, PRODH, NUP98, CYB5R2, ALDH1A2, SMARCA2, PTPRC, ELOA, HPGD, ASXL1, DNAJB1, PARK7, NR2C2, RACK1, SCRIB, DAPK2, MTAP, AIMP2, BAX, STAT1, CDH13, CNOT3, RAD23B, SMAD4, TSG101, CTNNA2, RBMX, PRKCB, PPP2R1B, SPINT2, RTN4, MAP4K1, NDRG1, XPO5, SIRT2, PTPRK, KDM3B, RUNX1, GBP1, IRF5, S100A11, STAT5A, HOPX, PLCD1, IGFBP5, DNMT1, PIN1, TSC1, TRIM24, ING4, SH3GLB1, GANAB, CAT, RAP1GAP, DIDO1, RCHY1, CNN1, APAF1, EI24, FADD, CHD5, PCDHGC3, PEA15, MOB1A, HECA, MME, RBM14, RAB25, PACRG, SAA1, RNH1, KRIT1, SPI1, RPL10, DCN, HSP90B1, UIMC1, LIMA1, DENND2D, SFRP2, MT1F, NEDD4, SOD2, CDCP1, LITAF, RAB7A, AHNAK, TP53BP1, IRAG2, ZYX, AIF1, NF2, GTPBP4, TES, HTRA3, ARB2A, IRF3, IDH1, IGF1, NPM1, MINDY3, VSNL1, MYH9, FAT4, SAMD9L, UFL1, THBD, ARHGEF12, PAWR, FAS, DSP, NDRG2, EPHB4, TXNIP, PLXNC1, TNFRSF12A, PGRMC2, DSC3, TP53, NIT2, BRF1, DOK3, GSN, RHOB, PTPN13, BECN1, HTRA2, RBP1, RBM6, ATM, PDS5B, DAB2IP, BARD1, ITGA5, RBM4, CHD1, NSD3, PPP2CA, ADARB1, MARCKS, NME1, EGLN1, CBX5, KLK10, DFFA, CREM, STUB1, ING1, IGF2R, PTPN11, SFRP4, PPM1A, SIRT3, CYLD, EPHB3, PTPN2, FUS, PHF6, NOTCH3, UBE4B, SPTBN1, CDH1, TNFAIP3, LZTS1, RB1, S100A2, FHL1, NRCAM, AIMP1, ETV6, SAFB, BTK, RNASEL, VWA5A, OLFM4, RBM5, ABI2, PHB1, DCUN1D3, DKK3, HLTF, PAFAH1B1, PRDM1, SEMA3B, RASSF2, HDAC3, CTNND1, SMARCB1, SCYL1, ING2, MAP3K4, SMARCA4, CDKN2C, TRIM32, RIGI, RPA1, ANXA7, DACH1, LTF, KDM3A, MT1G, AKAP12, FBP1, TGFBR2, MT2A, CDC73, NFATC2, CBL, PPP3CC, MTUS1, DNAJA3, FXN, SRPX, MSMB, PDCD4, LGALS7, CTDSPL, CDKN1B, DLG1, AZGP1, EAF1, DNAJC11, ISG15, IKZF1, ARL6IP5, CCN2, VPS53, NEDD4L, DAPK3, LSAMP, ARG1, TSC22D1, HRG, NBN, GSK3B, PDLIM4, TAGLN, NF1, PLCB3, BCR, SEC14L2, PTPRJ, SMARCC1, PTPN1, LIMD1, RECK, DOK2, GSTP1, TTC4, LXN, IGFBP7, DNAJB4, GSTT1, IQGAP2, ITGB3, PLA2G2A, MZB1, EPHB2, PAIP2, CAVIN3, NRBP1, BIN1, NRF1, IGFBP4, CD4, ROBO1, PFN1, DDB2, STK10, MAX, PLEKHO1, RASL10A, SMCHD1, NPAS2, ILK, XRCC5, HSPD1, CDK2, ZMYND10, ITGA7, PLD1, ARID1A, RANBP9, ZMYND11, TOM1L2, TP63, PTPA, MAT2A, GSDME, PRKAA2, GJA1, ATMIN, WWOX, TSPAN13, PF4, GPX3, PTEN, MAPK9, TANK, CASP2

Column: 12014_2017_9166_MOESM3_ESM.xlsx-AllOnco-Unnamed_2
Caption: to the normal tissues, as shown in Additional file 2: Table S2, Additional file **3**  Additional file 3. Raw data for global peptides from LC-MS
Genes (841): PLEKHB1, ATRX, SYNE1, ZMIZ1, CLIC4, SRPK2, DKC1, CHKA, PPTC7, CD151, DDX5, ASL, KIT, TRIM27, SIK3, ASPSCR1, CORO2B, CDK1, SBDS, ME3, PPP1R14B, FSCN1, CHD2, NRAS, PSAP, TNR, EWSR1, NCK1, LRP2, FGR, JUND, MAPK7, VAC14, RAP2B, S100A13, SHC1, INPPL1, B2M, ALOX5, EIF3C, MTMR3, DYRK1A, HUS1, CD248, STAT6, E2F4, MNAT1, COX6C, CLTC, NNMT, USP15, CASC3, SP110, PTPN7, SMAP1, ITGA9, RRAS2, PUS10, EIF1B, CHCHD7, RRAS, PDE4D, ASPM, MEF2D, MYH11, LOXL2, SWAP70, TRIP11, LACTB, SCARB1, BRD4, MUC1, GPNMB, MAP4, CFAP20, RGL1, PRCC, GAB2, FN1, RASA3, STAG2, PLPP3, HYAL2, NLE1, PDE4DIP, AIFM1, PTBP1, PIK3R1, PICK1, RANBP2, DLST, WRN, PSMA5, ARID4A, ST6GALNAC1, SBNO1, LCK, CKS1B, NCOA2, PIGR, PTN, ERC1, TFE3, FLT1, PTPRE, HDAC6, EHMT1, GUCY1A2, SLC4A1, NFKBIA, OBSCN, MAP2, HERPUD1, TFG, BCL7A, CYB5R4, NFIX, TRIO, SERPINB1, LNPEP, RNF213, HDAC4, APEH, SPTAN1, NKX2-1, RBM34, ITGAX, BCL2L1, GRB10, DENR, ETS1, FRYL, SH3BGRL2, SRSF2, TNFRSF1A, NMT1, H3-3A, PAFAH1B2, GABPB1, VCL, NUP214, TTC39B, SH3GL1, NFKBIE, SLC9A9, TCIRG1, PLXNB1, ITGB4, LGALS3BP, ARMCX3, JAK1, EPS15L1, RIOX2, NFATC1, NAA10, WDR77, ELAC2, MIF, ZFP36L1, RHOC, VEPH1, TCEA1, UBL7, MAPK13, IL3RA, SEMA4D, SLC19A1, PICALM, ELN, TFF3, CSNK2A1, ELMO1, DBN1, DDX6, N4BP3, PSIP1, HNRNPA2B1, CDC34, MET, SDCCAG8, CREB1, RBX1, EPS15, HOOK3, FLII, MIER1, MAPRE1, USP7, CD200, MUC16, THBS2, CUBN, YBX1, EIF4A2, ARNT, SERPINA1, EBAG9, COTL1, SKP1, SH3BP2, RASGRP2, NFIC, GAS7, HAPLN1, MANF, CD274, HSPB1, MACROD1, BAK1, SULF2, PIK3CA, NCOA6, CSE1L, FOXM1, CD46, AUH, RAD9A, FAT2, RFX5, TIMP2, SRSF6, CD53, PRRX1, AGAP2, FGFR4, CTHRC1, S100A9, ARAP2, LRBA, SMYD3, METAP2, TFRC, CDK16, STAG1, HIP1, FYN, AKR1C3, BAG1, CYRIA, TBX2, FNBP4, SCAMP4, MMP11, TACSTD2, EIF4E, CTSB, PPP2R1A, GDF10, XXYLT1, NONO, BSPRY, RPN1, MSN, SYDE1, TACC1, COL1A1, TNC, RAPH1, IDO1, SS18, MRC1, PGGHG, FMNL3, PTTG1IP, PLA2G4A, SHBG, STAT5B, CRK, THOC5, SH3GL2, PCNA, STRN, EIF3I, REPS2, FHL2, ARID1B, PSMD2, PRP4K, CTNNA1, CHN1, UBE3A, NKX2-5, LTBP3, CD74, GNA11, MAPK3, TEK, SMAD3, ARMCX2, TGFB2, EPG5, MLLT1, RASA1, RALB, ADD3, BIRC6, CDC6, GOLGA5, USP4, H1-5, ZDHHC3, CHL1, PLEK2, SF3B1, OSBPL3, FGF2, HMGB1, PRPS1, AATF, NFKB2, ANKRD44, RABEP1, GGH, GSTM1, UTP3, PIK3CD, ERCC4, FUBP1, NAT1, S100A10, TRAF1, ELAVL1, RPL22, SORL1, S100A14, HSP90AA1, VTI1A, DHRS3, CDK4, DDX1, CHD3, LPP, MYD88, PTPN21, ZNF281, BOK, RAP2A, MAPK1, PRG4, NCKIPSD, LRRC25, ANLN, CHIC2, NFIB, UBA7, USP3, TNFRSF11A, IDH2, PAK1, NME3, TYRO3, SEMA4B, BIRC3, TAF15, DHX9, PARVB, WASF2, GALNT5, RPL26, WNT2, NCAPD2, ACADM, MDK, PPP1R13L, RAC2, TP53RK, HSP90AB1, EIF4G1, RABGAP1L, DIP2C, HRAS, RREB1, PDCD6, GLB1, SNX5, GPA33, H1-2, GNAQ, IGFBP2, TK1, CCN1, ZFYVE26, RHOG, CSTA, INPP5K, ADAM9, COL1A2, ENAH, CSTB, EIF2AK2, FES, BRAT1, MUC13, MACF1, RBBP6, RSF1, BRD2, SRSF3, DNASE1L3, RAN, THADA, CEBPB, ARHGAP9, SERPINB4, MSH3, ST6GAL1, HSPG2, HOXB8, PLEKHA2, CCN5, NUMA1, HCK, CSF1, TSPAN8, VRK1, MUC5AC, MTOR, CNNM4, CLP1, ZMYND8, PTP4A3, BIRC2, MECOM, TYMP, RRP9, TIMP1, TAP2, GRB2, CFP, DSG2, YWHAE, IL16, PSCA, GSPT1, BABAM2, PTGR2, ATF7IP, RAF1, ERCC3, TRIAP1, HGF, SDC1, GTF2H1, FUT8, EIF1AX, S100A8, PHIP, YES1, CYP7B1, SLC67A1, LIMK1, RECQL, GNAI2, IRF2BP2, MSH6, HNRNPK, THRAP3, ARHGEF2, PROS1, ABO, FRMD8, MAPK8, EPCAM, FAIM, GMPS, LYPD3, UQCRC2, ZNF318, AKT3, BGN, ALDH2, CORO1A, CADPS2, CNTRL, MSI2, ERCC6, PTK7, CTSH, XPC, GPR161, FIP1L1, GLMN, TIE1, SYNE2, MTHFR, PDXK, RAP1B, LMO7, EIF3E, ABCB8, WDR82, MAP3K6, USP32, EIF3A, RNF139, HMGA2, NLRC4, ARMCX1, ADGRL2, IGF2BP1, JAG1, CCR1, STX4, SET, CUL4B, IFI30, MPPE1, ECM1, MAP3K7, HNRNPA3, SPP1, LGALS3, COL7A1, CDC42, SPECC1, JAK2, CRYAB, PLCL1, HPR, HDAC2, SLC34A2, KLK2, FMOD, CTIF, SFPQ, DST, NACA, ARHGAP25, BOP1, MAFG, CSF1R, EVL, STK4, MAP2K1, ABCC1, ERCC5, NAPA, USP39, DYRK1B, TPM3, SERPINB3, MLF1, PDGFRB, TMSB10, BCAS3, ABI1, MRE11, ASNS, SDHC, TACC3, XIRP1, PTGS2, PRKD1, CD55, NCOR2, IL6ST, WAS, TPK1, CARD11, TOP2B, XRCC6, NBL1, EML4, EEF1A2, TTL, COL4A3, PLCB1, PAF1, SDHAF2, TPD52, CRIP2, FOS, EMSY, UCHL5, CORO2A, SEL1L, ENO1, RELA, LCP1, STK38L, HSPA5, RGS19, NCOA3, SNX29, GTF2A1, APH1A, PBX1, SLC16A1, NLRP2, NECTIN4, XPA, MMP2, ARAF, LDB1, SNCG, PPFIBP1, MEIS1, TJP2, MUC6, HDLBP, KTN1, MRTFA, TPM4, ZEB2, DENND11, HFE, WRAP53, CBFB, ERBB2, PTMA, CSPG4, NOL3, FSTL3, RBM39, REL, SARNP, CANT1, HSPA9, SLC27A1, RCC2, TRAF4, MAD2L1, ANG, GNA12, ERGIC3, DEK, DOP1B, GMFB, SAG, STOML2, FEN1, TCF12, ADAMTSL3, PECAM1, RPS6KA1, GRN, NCOR1, KSR1, TPR, AKAP9, RALA, RPA2, ERCC2, RRM1, GAK, RECQL5, DAXX, REG4, FLNB, NUP133, BCL3, TSPAN1, FLI1, RAB1A, COX19, AIFM2, U2AF1, MMP14, SLC29A1, CAMK2D, AKT1, SLC30A5, RAP1GDS1, LYN, RAD51B, CDK18, SRC, MVP, PCM1, RBBP5, IGSF8, ARHGAP4, LFNG, CRKL, HEXIM1, NFAT5, RERE, CCNH, ALAD, CDK5, COL11A1, FNBP1, RALGPS2, ZMYM2, FXYD5, DPT, AKAP13, USP24, MID1, RUVBL1, VAV1, HNRNPD, COL16A1, KLK7, AKT2, AFDN, CDC42EP1, MBD2, SERINC3, CCDC6, IGF2, PLAUR, RAPGEF1, IGF1R, S100A7, MAPK12, ERG, CDK11B, PREX1, EP400, CDC25B, UBL3, FCRL5, RAB8A, NQO1, BRD3, CARS1, STARD3, ENPP2, IGFBP6, RABGGTB, TRAP1, S100B, GIMAP7, BRAF, CD9, RSPH1, GALNS, GPHN, KRAS, SLC16A3, SLC38A2, CD109, UBE2C, PIK3R2, CTTN, DDX10, MAP4K2, NR2F6, GNAS, ACSL3, RAB5C, PXN, LASP1, BAG3, BAD, TXN, PHF20, PATJ, TNFSF10, ATIC, ABCA1, VAMP8, ANP32B, SCAF1, ABCB4, SRI, PRKAB1, NAB2, GOPC, BID, MTA3, PPP1CC, PRDX1, SDC4, THBS3, S100P, ITGA11, SPINT1, CDK7, GGA1, SIPA1, ARHGAP26, TOP2A, BCL7B, VCAN, RUVBL2, MALT1, PTPN14, CRTC3, PADI2, ABR, PACSIN2, TECTA, ICAM1, MATCAP1, CAMKK2, MMP9, SORBS2, OMD, ABCA3, RHOF, PLCB2, CARD8, TFF1, MAPK14, CASP1, ACSL5, EPS8, CDC27, MAPKAPK2, KDSR, LRRFIP1, EXOC4, MCM2, GAB1, RBM15, CTNNB1, AGER, TRIM33, ARF6, HDHD5, ZNF384, MCM5, PTPRG, MPP1, HMGA1, CDA, RAD23A, ABCB10, NIPBL, PTGIS, TAP1, GPX1, JUNB, CORO1C, SLAMF6, MTA1, TM4SF1, TOP1, UBE2D2, NAV1, VAV2, EGFR, EIF4EBP1, ACAP1, DNAJC9, CIRBP, RGS3, DDR1, HSPH1

Column: 12014_2017_9166_MOESM4_ESM.xlsx-AllTSG-Unnamed_2
Caption: shown in Additional file 2: Table S2, Additional file 3: Table S3, Additional file **4**  Additional file 4. Regulation of upstream transcriptional regulators on oncogenes and TSGs in lung SqCC and ADC
Genes (557): RECK, PIAS1, PTPN12, CNN1, PLXNC1, ATM, KDM3A, SPINT2, LIN9, PPM1L, HDAC3, NFKB1, AZGP1, PTPN23, ADARB1, THBD, MYH9, PRKCD, GPX3, RHOB, PACRG, BARD1, THY1, PPP1R1B, MAP2K4, TSPAN13, PINX1, ARHGAP29, CUL1, CHD1, DDX3X, DMBT1, ESRP1, FHL1, ZMYND10, TP53, MTUS1, SMARCA4, DENND2B, NIT2, BMPR2, PRKAA2, HIC1, CD44, PPP3CC, CDKN2A, SFRP2, YAP1, STRADA, SIRT1, GSTT1, SP100, NOP53, TRIT1, EDNRB, NHERF1, GLIPR1, MAP3K4, LTF, CDC73, SDHA, USP12, CST6, IRF3, FAT1, ING2, CBL, CDH1, CEACAM1, RBM5, SCYL1, SERPINB5, PBRM1, CXXC4, ANXA7, THBS1, HTATIP2, HINT1, RACK1, FBP1, PDLIM4, PRDM11, UIMC1, PHF6, TGFBR2, MTAP, PTPRK, TES, APAF1, ARID2, GREM1, FH, CDCP1, SCRIB, GSK3B, CXCL14, STARD13, STAT1, CUX1, SYNPO2, TIMP3, CTNNA2, EPB41, CAVIN3, PPP2CB, CREM, ZHX2, DCN, MAT2A, TP53BP2, BCR, SPTBN1, RAB25, EI24, MAP4K1, DNAJC11, TTC4, AIMP1, VIL1, SIRT3, RUNX3, EPHB4, ZYX, OLFM4, SCGB3A1, GADD45GIP1, MADD, PCDHGC3, DOK1, PLCB3, CEBPD, MEN1, BRD7, STUB1, EIF3F, TBL2, MSH2, RUNX1, UBE4B, RBM6, RBM14, MOB1A, RBM38, PLAAT3, RTN4IP1, CD4, ACY1, RIGI, KLF6, PARK7, IGFBP3, HACD4, PPP2R5C, CAMK2N1, ARB2A, NCOA5, PKNOX1, AHNAK, UNC5B, PLD1, EGLN1, SH3GLB1, IGFBP7, GABARAP, TSG101, TIPE2, WIF1, COPS2, PRKAA1, PRKCB, NR2C2, RPA1, CBX5, SUZ12, EED, DENND2D, NF1, LLGL1, EZH1, S100A11, RBL2, EPB41L3, IDH1, PLCD1, NRBP1, DAB2, STK11, NOL7, HSP90B1, FLNA, SMCHD1, GANAB, EHD3, ROR2, SAFB2, HACE1, HLTF, CTNNBIP1, RPL11, DAPK3, MZB1, SELENBP1, FBLN1, CLU, MST1, CDH17, PLA2G2A, ROBO1, NEDD4, S100A2, GJA1, RAB7A, ST13, PDSS2, RAD23B, STK10, UVRAG, ANXA1, AKR1B1, CABLES1, H2AX, DNAJB4, DAPK1, CTNND1, PF4, CUL5, DNAJB1, IFI16, SPRY4, ETV6, RASSF2, ALOX15B, RNASET2, VSNL1, NRF1, CMTM3, ITGA7, BMPR1A, IRAG1, TGFB1, SFN, DIDO1, DPH1, ARL6IP5, PTPA, ARMC10, PPP2CA, CDH5, PML, PTPN1, KIF1B, DKK3, FRK, ELOA, NOTCH2, GPRC5A, PEBP1, FAT4, NME1, PCDH17, RASAL2, RPL10, SDHD, KRT19, KANK1, PHB1, ARHGEF12, CADM1, SPARCL1, MINDY3, EBF3, XRCC5, PGRMC2, CDK6, DDB2, CHEK2, HOMER2, PPM1A, MAD1L1, ALDH1A2, PFN1, CAPG, TTF1, RBBP7, RAP1A, IKZF1, RNASEL, SAA1, RINT1, FXN, SEMA3B, ADPRH, NPM1, PTPN6, DCUN1D3, FABP3, MDC1, PTPN2, EAF1, EXT1, DOK3, TSSC4, PDCD5, SLIT2, SIRT6, RAP1GAP, EMP2, MARCKS, LOX, EEF1E1, CCAR1, ASXL1, SAMD9L, SYNM, NBN, SIRT2, RASSF5, CTDSPL, FADD, CAT, MYBBP1A, DFFA, TOM1L2, CNDP2, HOPX, AHCYL1, DSP, SFRP4, RASL10A, RASSF4, LITAF, DUSP6, HTRA3, PHLDA3, PIN1, EPHB3, SDHB, MYO1A, MAX, UHRF2, ING4, PLA2G7, MST1R, CCN2, HDAC1, BTK, GTPBP4, PPP1CA, MSMB, INPP4B, KRIT1, PAEP, SRPX, XAF1, WDR11, FHIT, HIVEP1, HTRA2, NF2, CYLD, NUMB, EEF1A1, ITGB1, PTEN, HSPB7, SEC14L2, RBM4, DAPK2, MT2A, BIN1, DAB2IP, RPL5, BNIP3L, KLK10, INTS6, TRIM24, HRG, BECN1, NSD3, ING5, NEDD4L, RB1CC1, ANAPC1, CDH11, KDM5A, IQGAP2, DLG1, HSPD1, WDR48, VEZT, VWA5A, CIZ1, PNN, DNMT1, DOK2, TCF7L2, TRIM3, LZTS1, AFAP1L2, CDKN2C, CXCL12, SMARCA2, RBP1, RB1, TXNIP, IRAG2, MAPK9, SMARCC1, ABI2, TRIM32, NOTCH1, SASH1, SPARC, ITGAV, BAP1, PDS5B, TSC2, IGF1, NUP98, PARP1, SPI1, RASSF3, IGF2R, FLCN, CD82, RNH1, CYB5A, NPAS2, UCHL1, IRF5, ISG15, BRF1, RTN4, GSDME, EPHA2, GSN, DSC3, KDM3B, ALPL, COP1, EPHB2, PRKAR1A, CASP2, PAWR, CYGB, DMD, JUP, PDCD4, CDKN1B, LIMA1, FAS, PAIP2, RASSF1, CTCF, GKN2, PTPN13, RBMX, PRODH, LXN, AIP, FUS, CHUK, GSTP1, ARG1, ITGA5, ZFP36L2, HPGD, TGFBI, CDK2, IGFALS, PTPN11, TUSC2, NAPEPLD, ILK, CNOT3, BCL10, AHR, DLC1, BAX, RHOA, FBXL13, LGALS7, LATS1, IRF4, CAV1, DIABLO, TSC1, STAT3, ASS1, PEA15, PTPRD, DICER1, LSAMP, SMARCB1, DNAJA3, MLH1, STAT5A, ZNF185, ALOX15, CSNK1A1, HTRA1, TAGLN, RNF144A, XPO5, PTPRC, NFATC2, BASP1, PYCARD, RCHY1, PRKCE, CCAR2, SYK, CASP8, NRCAM, MME, NDRG4, RANBP9, DPP4, ARID1A, AKAP12, CYB5R2, IGFBP5, DUSP22, FOXP1, CREBBP, LIMD1, ZMYND11, UFL1, SMAD4, EPAS1, CDH13, AIF1, PAFAH1B1, CUL2, SAFB, VIM, AIMP2, ITGB3, SGMS1, IGFBP4, PHACTR4, TSC22D1, SMAD2, SOD2, MT1G, VHL, ANP32A, NDRG1, PPP2R1B, GBP1, HECA, PTPRJ, VPS53, TP53BP1, NOTCH3, NDRG2, TANK

Column: 12014_2017_9166_MOESM2_ESM.xlsx-AllOnco-Unnamed_2
Caption: and SqCC tumor tissues compared to the normal tissues, as shown in Additional file **2**  Additional file 2. Raw data for glycopeptides from LC-MS
Genes (721): CIRBP, S100A14, HMGA2, MET, ZEB2, CD109, PREX1, COX6C, PIGR, FLNB, ABCB4, NMT1, NFKBIE, SMAP1, MTHFR, HSPG2, STK4, WNT2, CKS1B, CTNNA1, FGR, CDC42EP1, SFPQ, PRP4K, HEXIM1, CTNNB1, CRTC2, MUC5AC, CD74, SYNE2, CTHRC1, GALNS, TSPAN8, ENPP2, CTSH, CEBPB, MAP3K7, MSH6, VAC14, MAP4K2, DKC1, TOP2A, HSP90AB1, ERCC6, SRC, KRAS, NBL1, ALG14, GAB1, IGF1R, CDC42, TAP2, NAA10, USP4, DEK, BOP1, LNPEP, ABCC1, PHIP, S100A8, IFI30, BRAF, CCL7, MDK, DBN1, AKT1, AKAP9, COL1A1, LRP2, ARMCX3, EIF4EBP1, KSR1, LGALS3, RPS6KA1, HNRNPA3, CHKA, SLC16A1, AUH, PTTG1IP, ITGAX, MTOR, MVP, TIMP1, DDX5, RASA3, BAK1, THRAP3, ELN, UQCRC2, MUC13, SRSF6, TOP1, LGALS3BP, HSPB1, EIF3C, LASP1, MFHAS1, ZNF281, BCL2L1, LACTB, INPP5K, LOXL2, CCNH, CD248, ARAF, MTA1, CD151, BAG3, RRM1, SLC29A1, HIP1, ADAMTSL3, TAP1, IGFBP6, ARMCX2, SCARB1, MAPK7, PRF1, MAPK14, SEMA4B, TACC1, NAPA, RUVBL1, ALS2CL, GTF2H1, NAB2, DYRK1B, ITGA9, MCM5, RALA, PSAP, JAK1, SLC34A2, PRPS1, MAP4, RABGGTB, LRRFIP1, MAPK13, FMNL3, NCOA2, MAP2K1, RGS19, BID, SPINT1, PTPRE, CBFB, CRKL, CD53, GALNT5, MYH11, ARNT, FNBP1, PLPP3, UBE2D2, GNAQ, RHOG, ABCA3, CORO2B, RRAS2, FSCN1, PSMD2, DOP1B, BCAS3, STAG2, BIRC2, TJP2, CRIP2, NUP214, TFRC, TIMP2, SARNP, MACROD1, ALDH2, SULF2, KCMF1, RABEP1, SF3B1, ATF7IP, PLEK2, EPS15, SERPINB4, DHRS3, NLE1, KIT, SNCG, SDHAF2, MCM2, CDK5, RRAS, SRSF3, SET, AKT3, PXN, TRIAP1, SERPINB3, GPNMB, RHOF, CDK11A, BIRC6, CD9, EML4, CYRIA, TACSTD2, NONO, GMPS, ATRX, SPTAN1, CORO2A, HDAC4, AIFM2, DHX9, ELAC2, PCM1, RAD51B, SCAMP4, RBX1, TEK, DDX1, EGFR, MMP2, FNBP4, MAPK3, ERGIC3, RUVBL2, FMOD, CADPS2, DST, JUND, HNRNPK, S100A10, RAP2B, DPT, STX4, MLLT1, YWHAE, EPS15L1, SDC1, EPS8, FOSL2, EVL, RAC2, MALT1, FAIM, HPR, STAG1, WASF2, IDH2, ERCC5, BSPRY, CSTA, EXOC4, PTGR2, SHC1, EIF4E, VAMP8, RBM34, TP53RK, MAPK1, EIF3I, TECTA, LMO7, PADI2, FGF2, HMGB1, CREB1, RASA1, USP7, FRYL, PPP1R14B, FLT1, E2F4, XDH, MPP1, NUP133, COTL1, CRK, PSMA5, SRSF2, CLIC4, FGFR4, ERBB2, IDO1, XRCC6, PCNA, FRMD8, PACSIN2, GNAI2, HNRNPD, SLC4A1, ST6GAL1, XXYLT1, TCEA1, HDAC2, SDC4, FSTL3, CYP7B1, RERE, AATF, MAP2, RAD23A, ARHGAP25, AKT2, ME3, TPK1, CNNM4, METAP2, NECTIN4, TRIP11, PDE4DIP, MRC1, BABAM2, HOOK3, RHOC, ERC1, EHMT1, FIP1L1, ADGRL2, OMD, NACA, RANBP2, TNFSF10, CDC34, INPPL1, CUBN, NME3, GPX1, PTPRG, HDHD5, ASPM, UBE3A, RASGRP2, DENR, ANKRD44, CFAP20, GSPT1, HSP90AA1, RAPH1, STK38L, HERPUD1, CSNK2A1, PTPN7, PIK3R1, ABI1, LPP, ARID4A, RGS3, TPD52, STIL, GLB1, CHL1, HSPA5, ARID1B, ARHGAP4, GAK, SORBS2, CDK11B, TXN, MSI2, SKP1, ARHGAP26, HGF, ERCC4, PPP1CC, THBS2, ALAD, UBA7, BRAT1, SH3GL1, AP3M2, GDF10, MIER1, NR2F6, TTC39B, SH3BGRL2, ITGA11, NIPBL, FES, UTP3, NAT1, ADD3, NUMA1, CCDC6, BGN, PLCB2, H1-2, COL4A3, CHCHD7, ERCC3, BAG1, VTI1A, RABGAP1L, BIRC3, FUT8, VAV1, NCOR2, JAK2, CDK18, RELA, UBL3, H1-5, YES1, RBM15, JAG1, MAPRE1, CSE1L, SORL1, AFDN, TFG, PTGIS, MAPK8, RFX5, PDXK, ICAM1, LYN, DDX10, PIK3CD, B2M, RRP9, FLII, CSTB, PICK1, GOLGA5, IGF2, PTBP1, EEF1A2, RNF213, ITGB4, CD274, UCHL5, CUL4B, FOXE1, NRAS, PTK7, APH1A, CAMK2D, SERPINA1, RALGPS2, AGER, POU2AF1, STRN, PAFAH1B2, LYPD3, PLCB1, TPR, APEH, PARVB, TOP2B, RBBP6, EIF1B, HOXB8, RBM39, CDK16, S100A13, ANP32B, ASNS, ENAH, PROS1, PIK3R2, GGH, SWAP70, SDCCAG8, GMFB, GOPC, KTN1, DYRK1A, KEAP1, RBBP5, SMAD3, NFIX, RECQL5, CNTRL, IL16, EIF2AK2, NCK1, BRD3, EPCAM, COL16A1, REL, STAT5B, ACSL3, RSF1, GRB2, U2AF1, ANG, LRRC25, SLC27A1, GNA12, AIFM1, SNX5, AKAP13, CAMKK2, SHBG, HDLBP, SERPINB1, BCL7A, NFIC, PECAM1, CD46, LRBA, TAF15, CDA, COL7A1, TRIO, LFNG, ALOX5, FEN1, CHIC2, N4BP3, IGFBP2, NFKB2, SEL1L, CARS1, RAB8A, FN1, MIF, GPHN, CORO1A, S100A9, VAV2, PSIP1, S100A7, SLC67A1, TPM4, CSF1R, TRAP1, VCL, PLAUR, HSPH1, MRE11, CFP, XPC, WDR77, RAP1GDS1, SNX29, STOML2, CORO1C, DNAJC9, RALB, PPFIBP1, SYNE1, ERCC2, CHD3, CSPG4, TYRO3, XPA, TCIRG1, MYD88, CASP1, GIMAP7, SPECC1, EBAG9, ARHGEF2, GGA1, EWSR1, THADA, PRG4, S100P, BAD, ECM1, PDGFRB, FYN, THBS3, MRTFA, THOC5, WAS, MID1, TPM3, HCK, ZMYM2, SDHC, RPL26, IGSF8, H3-3A, ATIC, PTGS2, RAP1B, PDE4D, SH3GL2, UBE2C, NNMT, TACC3, SLC38A2, PIK3CA, CTTN, NCKIPSD, ARMCX1, ACADM, SAG, RAB5C, PLEKHA2, RECQL, GNA11, ZFYVE26, HMGA1, GUCY1A2, AKR1C3, RPL22, S100B, DNASE1L3, FHL2, EIF4A2, BRD2, SRI, ZFP36L1, FUBP1, BRD4, EIF1AX, ASPSCR1, USP15, HRAS, MAPKAPK2, ARF6, TYMP, WDR82, RCC2, CYB5R4, IL6ST, HDAC6, GSDMA, MSH3, RPN1, MBD2, ABCB10, ELMO1, CD200, GNAS, MTMR3, ADAM9, DSG2, USP39, ABR, PLA2G4A, PAF1, GRN, IGF2BP1, MSN, PRCC, CARD8, CDC6, LCK, DDR1, MAFG, EIF4G1, LIMK1, MUC1, PLEKHB1, ERG, CDC27, MLF1, SBDS, PBX1, JUNB, LTBP3, DDX6, ELAVL1, VRK1, SLC16A3, PAK1, NOL3, PTMA, HSPA9, CLP1, OSBPL3, RAN, RAF1, CRYAB, MANF, MACF1, VCAN, CTSB, IRF2BP2, KDSR, EIF3E, PPP1R13L, PPP2R1A, LCP1, FAT2, PDCD6, MMP9, PLCH2, ASL, RAB1A, RPA2, BCL3, CLTC, PICALM, EIF3A, RAP2A, SIPA1, MMP14, ACSL5, SP110, PATJ, SRPK2, MAP3K6, CHD2, PHF20, NCOR1, PRKAB1, TGFB2, TMSB10, YBX1, ZMYND8, PRDX1, WRAP53, GTF2A1, STAT6, USP24, DLST, SLC9A9, TNFRSF1A, CD55, GAS7, ENO1, CCN5, MNAT1, NQO1, COL1A2, HNRNPA2B1, CDK4, TNC
